Paper: PMC13502275
Source: Rummagene, which extracts columns of genes from supplementary tables. Genes are given as human symbols even where the study used another organism, and not in the table's order.

Column: ADVS-9999-e77328-s006.xlsx-SF2-MLE-12; ADVS-13-e77328-s006.xlsx-SF2-MLE-12
Genes (6): ACTA2, GATA3, VIM, CDH1, COL1A1, CDH2

Column: ADVS-9999-e77328-s006.xlsx-SF4-Unnamed_0; ADVS-13-e77328-s006.xlsx-SF4-Unnamed_0
Genes (5): COL1A1, VIM, CDH1, CDH2, ACTA2
